Source: Rummagene, which extracts columns of genes from supplementary tables. Genes are given as human symbols even where the study used another organism, and not in the table's order.

Genes (7): CD52, CTLA4, EGFR, ERBB2, TNFRSF8, TNFSF11, VEGFA
Column: cbm-11-01-020.nxml--Target
Caption: Currently, there are 14 therapeutic mAbs approved by the FDA for use in oncology (**Table 1**)  FDA-approved mAbs for use in oncologyCD20HER2CD52EGFRVEGFRANKLCTLA-4CD30

Paper: PMC3969805
